Paper: PMC5555476
Source: Rummagene, which extracts columns of genes from supplementary tables. Genes are given as human symbols even where the study used another organism, and not in the table's order.

Column: 2719TableS2.txt--AARS
Caption: Click here for additional data file
Genes (679): ABCE1, ABCF1, ACTB, ACTL6A, ACTR10, ACTR2, ADSL, ADSS2, AFG2B, AHCY, AIRIM, ALG1, ALG14, ALG2, ANAPC2, ANAPC4, ANAPC5, AQR, ARCN1, ARIH1, ARL2, ATP2A2, ATP5F1A, ATP5F1B, ATP5F1C, ATP5F1D, ATP5MF-PTCD1, ATP5MG, ATP5PO, ATP6V0B, ATP6V0C, ATP6V1A, ATP6V1D, ATP6V1E1, ATR, AURKB, BANF1, BIRC5, BUB1B, BUB3, BUD23, BUD31, BYSL, CCNA2, CCNH, CCNK, CCT2, CCT3, CCT4, CCT5, CCT6A, CCT7, CCT8, CDC123, CDC16, CDC20, CDC27, CDC37, CDC5L, CDC73, CDK1, CDK7, CDK9, CDT1, CEBPZ, CENATAC, CENPA, CENPC, CFAP298, CFL1, CHAF1A, CHAF1B, CHEK1, CHERP, CHMP2A, CHMP6, CIAO1, CIAO2B, CIAO3, CINP, CKAP5, CLNS1A, CLP1, CLTC, CMPK1, CMTR1, CNOT3, COA5, COPA, COPB1, COPB2, COPS3, COPS6, COPZ1, COQ4, COX10, COX11, COX15, COX4I1, COX5B, COX6B1, CPSF1, CPSF2, CPSF3, CPSF4, CRNKL1, CSE1L, CTDP1, CTPS1, CTR9, CYCS, DAD1, DBR1, DCTN5, DDB1, DDOST, DDX10, DDX18, DDX20, DDX21, DDX27, DDX41, DDX47, DDX49, DDX55, DDX56, DGCR8, DHODH, DHPS, DHX15, DHX33, DHX37, DHX8, DHX9, DIMT1, DIS3, DKC1, DLST, DMAP1, DNAAF10, DNAJA3, DNAJC9, DNM2, DNMT1, DOLK, DONSON, DPAGT1, DTL, DTYMK, DYNC1I2, ECD, EEF2, EFTUD2, EIF2B1, EIF2B3, EIF2B5, EIF2S1, EIF2S2, EIF2S3, EIF3A, EIF3B, EIF3C, EIF3D, EIF3G, EIF3I, EIF4A3, EIF5A, EIF5B, EIF6, ELAC2, ELL, EPRS1, ERCC2, ERCC3, ERH, EXOSC2, EXOSC3, EXOSC4, EXOSC6, EXOSC7, EXOSC8, FARS2, FARSA, FARSB, FAU, FNTA, FNTB, FTSJ3, GABPA, GAPDH, GART, GEMIN5, GEMIN8, GFM1, GGPS1, GINS2, GINS3, GINS4, GMPPB, GMPS, GNL3, GPN3, GPS1, GRPEL1, GRWD1, GSPT1, GTF2B, GTF2H1, GTF2H2C, GTF2H4, GTF3A, GTF3C1, GTF3C2, GTF3C5, GTPBP4, GUK1, H2AC14, H2AC18, HARS1, HAUS1, HAUS5, HCFC1, HDAC3, HEATR1, HINFP, HJURP, HNRNPC, HNRNPK, HNRNPL, HNRNPU, HSD17B10, HSPA9, HSPD1, HUWE1, HYPK, IARS1, IGBP1, ILF3, IMP3, IMP4, INTS1, INTS3, INTS8, INTS9, IPO13, ISCU, ISG20L2, KANSL3, KARS1, KAT8, KIF11, KIF23, KPNB1, KRI1, KRR1, LARS1, LAS1L, LONP1, LRR1, LSG1, LSM11, LSM12, LSM2, LSM7, LTO1, LUC7L3, MAD2L1, MAGOH, MAK16, MARS2, MASTL, MCM3, MCM3AP, MCM4, MCM5, MCM7, MDN1, MED11, MED12, MED18, MED27, MED30, MEPCE, METTL16, MMS22L, MPHOSPH10, MRPL18, MRPL28, MRPL38, MRPL4, MRPL43, MRPL45, MRPL46, MRPL53, MRPL57, MRPS14, MRPS24, MRPS34, MSTO1, MTG2, MVK, MYBBP1A, MYC, NAA10, NAA38, NAA50, NAMPT, NAPA, NARS1, NAT10, NCBP1, NCBP2, NDC80, NDUFA13, NEDD8, NELFB, NHP2, NIP7, NKAP, NLE1, NMD3, NMT1, NOC4L, NOL10, NOL11, NOL6, NOL9, NOP16, NOP2, NOP56, NOP9, NPLOC4, NSA2, NSF, NUDC, NUDCD3, NUDT21, NUDT4, NUF2, NUP133, NUP155, NUP160, NUP214, NUP85, NUP88, NUP93, NUS1, NUTF2, NVL, NXF1, OGDH, OGT, ORC6, OSGEP, PABPC1, PAFAH1B1, PAICS, PAK1IP1, PCID2, PCNA, PFDN2, PFN1, PGAM1, PGGT1B, PGK1, PHB1, PHB2, PHF5A, PKMYT1, PLK1, PLRG1, PMPCA, PMPCB, PNKP, POLA2, POLR1A, POLR1B, POLR1C, POLR2A, POLR2B, POLR2C, POLR2D, POLR2E, POLR2G, POLR2H, POLR2I, POLR2L, POLR3A, POLR3C, POLR3H, POLR3K, POLRMT, POP1, POP5, PPA1, PPAN, PPAT, PPIL2, PPP2CA, PPP4C, PPWD1, PREB, PRELID1, PRELID3B, PRIM1, PRMT1, PRMT5, PRPF19, PRPF31, PRPF38A, PRPF38B, PRPF4, PRPF8, PSMA1, PSMA2, PSMA3, PSMA4, PSMA5, PSMA6, PSMA7, PSMB1, PSMB2, PSMB3, PSMB4, PSMB7, PSMC2, PSMC3, PSMC5, PSMC6, PSMD1, PSMD11, PSMD12, PSMD13, PSMD14, PSMD3, PSMD4, PSMG3, PTPA, PTPN23, PUF60, PWP2, RABGGTB, RACGAP1, RACK1, RAD21, RAD51C, RAD51D, RAE1, RAN, RANGAP1, RARS2, RBBP6, RBM14, RBM17, RBM8A, RBMX, RBX1, RCC1, RCL1, RFC2, RFC4, RFC5, RFK, RHEB, RIOK2, RMP64, RNF20, RNGTT, ROMO1, RPA1, RPA2, RPF2, RPL10A, RPL11, RPL12, RPL13, RPL14, RPL18, RPL18A, RPL19, RPL23, RPL24, RPL27, RPL27A, RPL3, RPL30, RPL35, RPL35A, RPL36, RPL37A, RPL4, RPL6, RPL8, RPLP0, RPLP1, RPLP2, RPP21, RPP38, RPS11, RPS12, RPS13, RPS15A, RPS16, RPS18, RPS19, RPS2, RPS20, RPS21, RPS23, RPS3, RPS4X, RPS5, RPS6, RPS7, RPS8, RRM1, RRP1, RRP12, RRS1, RTCB, RUVBL2, SACM1L, SAE1, SAMM50, SAP18, SARS2, SART3, SBNO1, SDAD1, SDHC, SEC13, SEH1L, SF1, SF3A2, SF3A3, SF3B1, SF3B2, SF3B3, SF3B5, SKIC8, SKP1, SLC35B1, SLU7, SMC1A, SMC2, SMC4, SMU1, SNAPC1, SNAPC2, SNAPC4, SNRNP200, SNRNP25, SNRNP27, SNRNP35, SNRNP70, SNRPA1, SNRPD1, SNRPD2, SNRPD3, SNRPF, SNU13, SNW1, SPC24, SPC25, SPOUT1, SRBD1, SRP19, SRRM1, SRRT, SRSF1, SRSF2, SRSF3, SRSF7, SS18L2, SSU72, SUPT5H, SUPT6H, SUPV3L1, SYMPK, SYS1, TAF1B, TAF6, TANGO6, TARS1, TBCD, TBL3, TCP1, TELO2, TFAM, TFRC, THOC2, THOC3, THOC5, TICRR, TIMM10, TIMM13, TIMM23, TIMM44, TMEM258, TNPO3, TOMM22, TOMM40, TONSL, TOP1, TOP2A, TPT1, TPX2, TRAPPC1, TRAPPC3, TRIAP1, TRMT112, TRMT5, TRNAU1AP, TRRAP, TSLIG1, TSR1, TTC1, TTC27, TTI1, TTI2, TUBB, TUBG1, TUBGCP2, TUBGCP3, TUBGCP6, TUFM, TUT1, TXN, TXNL4A, U2AF1, U2AF2, UBA1, UBA52, UBE2L3, UBE2M, UBE2N, UBL5, UBTF, UPF1, UPF2, UQCRC1, UQCRFS1, UROD, USP39, USP5, USPL1, UTP15, UTP20, UTP23, UTP25, UTP4, UXT, VARS1, VARS2, VCP, VPS25, VPS28, WARS1, WDR12, WDR25, WDR3, WDR33, WDR43, WDR70, WDR74, WDR75, WDR77, WEE1, XAB2, XPO1, XRCC6, YARS1, YARS2, YJU2, YRDC, ZBTB35, ZMAT5, ZNF574, ZPR1

Column: 2719TableS2.txt--HGNC_20
Caption: Click here for additional data file
Genes (680): ABCE1, ABCF1, ACTB, ACTL6A, ACTR10, ACTR2, ADSL, ADSS2, AFG2B, AHCY, AIRIM, ALG1, ALG14, ALG2, ANAPC2, ANAPC4, ANAPC5, AQR, ARCN1, ARIH1, ARL2, ATP2A2, ATP5F1A, ATP5F1B, ATP5F1C, ATP5F1D, ATP5MG, ATP5PO, ATP6V0B, ATP6V0C, ATP6V1A, ATP6V1D, ATP6V1E1, ATR, AURKB, BANF1, BIRC5, BUB1B, BUB3, BUD23, BUD31, BYSL, CCNA2, CCNH, CCNK, CCT2, CCT3, CCT4, CCT5, CCT6A, CCT7, CCT8, CDC123, CDC16, CDC20, CDC27, CDC37, CDC5L, CDC73, CDK1, CDK7, CDK9, CDT1, CEBPZ, CENATAC, CENPA, CFAP298, CFL1, CHAF1A, CHAF1B, CHEK1, CHERP, CHMP2A, CHMP6, CIAO1, CIAO2B, CIAO3, CINP, CKAP5, CLNS1A, CLP1, CLTC, CMPK1, CNOT3, COA5, COPA, COPB1, COPB2, COPS3, COPS6, COPZ1, COQ4, COX10, COX11, COX15, COX4I1, COX5B, COX6B1, CPSF1, CPSF2, CPSF3, CPSF4, CRNKL1, CSE1L, CTDP1, CTPS1, CTR9, CYCS, DAD1, DBR1, DCTN5, DDB1, DDOST, DDX10, DDX18, DDX20, DDX21, DDX27, DDX41, DDX47, DDX49, DDX55, DDX56, DGCR8, DHODH, DHPS, DHX15, DHX33, DHX37, DHX8, DHX9, DIMT1, DIS3, DKC1, DLST, DMAP1, DNAAF10, DNAJA3, DNAJC9, DNM2, DNMT1, DOLK, DONSON, DPAGT1, DTL, DTYMK, DYNC1I2, ECD, EEF2, EFTUD2, EIF2B1, EIF2B3, EIF2B5, EIF2S1, EIF2S2, EIF2S3, EIF3A, EIF3B, EIF3C, EIF3D, EIF3G, EIF3I, EIF4A3, EIF5A, EIF5B, EIF6, ELAC2, ELL, EPRS1, ERCC2, ERCC3, ERH, EXOSC2, EXOSC3, EXOSC4, EXOSC6, EXOSC7, EXOSC8, FARS2, FARSA, FARSB, FAU, FNTA, FNTB, FTSJ3, GABPA, GAPDH, GART, GEMIN5, GEMIN8, GFM1, GGPS1, GINS2, GINS3, GINS4, GMPPB, GMPS, GNL3, GPN3, GPS1, GRPEL1, GRWD1, GSPT1, GTF2B, GTF2H1, GTF2H2C, GTF2H4, GTF3A, GTF3C1, GTF3C2, GTF3C5, GTPBP4, GUK1, H2AC14, H2AC18, HARS1, HAUS1, HAUS5, HCFC1, HDAC3, HEATR1, HINFP, HJURP, HNRNPC, HNRNPK, HNRNPL, HNRNPU, HSD17B10, HSPA9, HSPD1, HUWE1, HYPK, IARS1, IGBP1, ILF3, IMP3, IMP4, INTS1, INTS3, INTS8, INTS9, IPO13, ISCU, ISG20L2, KANSL3, KARS1, KAT8, KIF11, KIF23, KPNB1, KRI1, KRR1, LARS1, LAS1L, LONP1, LRR1, LSG1, LSM11, LSM12, LSM2, LSM7, LSM8, LTO1, LUC7L3, MAD2L1, MAGOH, MAK16, MARS1, MARS2, MASTL, MCM3, MCM3AP, MCM4, MCM5, MCM7, MDN1, MED11, MED12, MED18, MED27, MED30, MEPCE, METTL16, MMS22L, MPHOSPH10, MRPL18, MRPL28, MRPL38, MRPL4, MRPL43, MRPL45, MRPL46, MRPL53, MRPL57, MRPS14, MRPS24, MRPS34, MSTO1, MTG2, MVK, MYBBP1A, MYC, NAA10, NAA50, NAMPT, NAPA, NARS1, NAT10, NCBP1, NCBP2, NDC80, NDUFA13, NEDD8, NELFB, NHP2, NIP7, NKAP, NLE1, NMD3, NMT1, NOC4L, NOL10, NOL11, NOL6, NOL9, NOP16, NOP2, NOP56, NOP9, NPLOC4, NSA2, NSF, NUDC, NUDCD3, NUDT21, NUDT4, NUF2, NUP133, NUP155, NUP160, NUP214, NUP85, NUP88, NUP93, NUS1, NUTF2, NVL, NXF1, OGDH, OGT, ORC6, OSGEP, PABPC1, PAFAH1B1, PAICS, PAK1IP1, PCID2, PCNA, PFDN2, PFN1, PGAM1, PGGT1B, PGK1, PHB1, PHB2, PHF5A, PKMYT1, PLK1, PLRG1, PMPCA, PMPCB, PNKP, POLA2, POLR1A, POLR1B, POLR1C, POLR2A, POLR2B, POLR2C, POLR2D, POLR2E, POLR2G, POLR2H, POLR2I, POLR2L, POLR3A, POLR3C, POLR3H, POLR3K, POLRMT, POP1, POP5, PPA1, PPAN, PPAT, PPIL2, PPP2CA, PPP4C, PPWD1, PREB, PRELID1, PRELID3B, PRIM1, PRMT1, PRMT5, PRPF19, PRPF31, PRPF38A, PRPF38B, PRPF4, PRPF8, PSMA1, PSMA2, PSMA3, PSMA4, PSMA5, PSMA6, PSMA7, PSMB1, PSMB2, PSMB3, PSMB4, PSMB7, PSMC2, PSMC3, PSMC5, PSMC6, PSMD1, PSMD11, PSMD12, PSMD13, PSMD14, PSMD3, PSMD4, PSMG3, PTPA, PTPN23, PUF60, PWP2, QARS1, RABGGTB, RACGAP1, RACK1, RAD21, RAD51C, RAD51D, RAE1, RAN, RANGAP1, RARS2, RBBP6, RBM14, RBM17, RBM8A, RBMX, RBX1, RCC1, RCL1, RFC2, RFC4, RFC5, RFK, RHEB, RIOK2, RMP64, RNF20, RNGTT, ROMO1, RPA1, RPA2, RPF2, RPL10A, RPL11, RPL12, RPL13, RPL14, RPL18, RPL18A, RPL19, RPL23, RPL24, RPL27, RPL27A, RPL3, RPL30, RPL35, RPL35A, RPL36, RPL37A, RPL4, RPL6, RPL8, RPLP0, RPLP1, RPLP2, RPP21, RPP38, RPS11, RPS12, RPS13, RPS15A, RPS16, RPS18, RPS19, RPS2, RPS20, RPS21, RPS23, RPS3, RPS4X, RPS5, RPS6, RPS7, RPS8, RRM1, RRP1, RRP12, RRS1, RTCB, RUVBL2, SACM1L, SAE1, SAMM50, SAP18, SARS1, SARS2, SART3, SBNO1, SDAD1, SDHC, SEC13, SEH1L, SF1, SF3A2, SF3A3, SF3B1, SF3B2, SF3B3, SF3B5, SKIC8, SKP1, SLC35B1, SLU7, SMC1A, SMC2, SMC4, SMU1, SNAPC1, SNAPC2, SNAPC4, SNRNP200, SNRNP25, SNRNP27, SNRNP35, SNRNP70, SNRPA1, SNRPD1, SNRPD2, SNRPD3, SNRPF, SNU13, SNW1, SPC24, SPC25, SPOUT1, SRBD1, SRP19, SRRM1, SRRT, SRSF1, SRSF2, SRSF3, SRSF7, SS18L2, SSU72, SUPT5H, SUPT6H, SUPV3L1, SYMPK, SYS1, TAF1B, TAF6, TANGO6, TARS1, TBCD, TBL3, TCP1, TELO2, TFAM, TFRC, THOC2, THOC3, THOC5, TICRR, TIMM10, TIMM13, TIMM23, TIMM44, TMEM258, TNPO3, TOMM22, TOMM40, TONSL, TOP1, TOP2A, TPT1, TPX2, TRAPPC1, TRAPPC3, TRIAP1, TRMT112, TRMT5, TRNAU1AP, TRRAP, TSLIG1, TSR1, TTC1, TTC27, TTI1, TTI2, TUBB, TUBG1, TUBGCP2, TUBGCP3, TUBGCP6, TUFM, TUT1, TWNK, TXN, TXNL4A, U2AF1, U2AF2, UBA1, UBA52, UBE2L3, UBE2M, UBE2N, UBL5, UBTF, UPF1, UPF2, UQCRC1, UQCRFS1, UROD, USP39, USP5, USPL1, UTP15, UTP20, UTP23, UTP25, UTP4, UXT, VARS1, VARS2, VCP, VPS25, VPS28, WARS1, WDR12, WDR25, WDR3, WDR33, WDR43, WDR70, WDR74, WDR75, WDR77, WEE1, XAB2, XPO1, XRCC6, YARS1, YARS2, YJU2, YRDC, ZBTB35, ZMAT5, ZNF574, ZPR1
